Paper: PMC5866846
Gene lists read by software from the paper's tables and supplementary files (Rummagene). Names were converted to human gene symbols, whatever the organism studied; row order is not kept.

Column: 204_2017_Article_2147.nxml--CYP_Isoenzyme
Caption: are able to modulate the expression and activity of CYP enzymes (Desai et al. **2**)  IC50 values of hydroxylated Tam metabolites and EC50 values of Tam-Bis regarding CYP enzyme activityCYP1A2CYP2B6CYP2C8CYP2C9CYP2C19CYP3A4
Genes (6): CYP3A4 CYP1A2 CYP2C8 CYP2C9 CYP2B6 CYP2C19
